Source: Rummagene, which extracts columns of genes from supplementary tables. Genes are given as human symbols even where the study used another organism, and not in the table's order.

Genes (345): MAPK3, PIK3R4, TMEM106B, RPS6KA2, COPA, PTK2, FLNA, ACAD8, CAMK2B, ARF4, HSPA8, MAP2K3, TUBB2B, ADK, GALC, NEK3, MAPK11, PRKAB2, CDK2, SEC16A, HSP90B1, EIF2S3, MAPRE2, BRAF, TFG, CSE1L, SNRPD3, MNAT1, TUBA3C, CLTC, PIK3CD, APEH, MAP2K2, PSMC1, EIF3J, GTF2F1, PHGDH, DDR1, VPS16, MSN, CSK, CAMK2D, SIK2, FLNC, TUBB4B, PHKG2, CSNK1A1, CDC73, DNAJC10, CDKL5, ACTN3, PDPK1, APOB, HSPA9, PDGFRB, CFL1, PRKCD, MAP3K5, PKM, AP2M1, FIBP, NQO2, FYN, GAK, VCP, ARHGEF12, SURF4, MAP4K2, CAVIN1, TGFBR2, CSNK1E, EIF3L, CDK5, THRAP3, ACVR2A, PIK3CA, PRDX4, SNRPA, LYN, RIPK2, YWHAZ, AP3B1, PKN1, CDK12, AURKA, HSP90AB1, NEK9, HSPA5, GFPT2, RPN2, COPG2, TLN1, RBM25, PI4K2B, TCOF1, CAMKK1, TAOK3, PYGM, AIFM2, AURKB, UNC45A, RTF1, ATP5F1A, PIP4K2A, FECH, SLC25A5, COL8A1, PPP2R2A, PSMC4, MARK2, TIA1, PRKD3, FES, ATP1A1, S100A7, ACTN1, MYO1B, VCL, AAK1, PI4KA, RIOK2, MAP3K11, ANXA5, TUBA1A, MAP4K3, ACVR1B, CDK7, BMP2K, DDR2, HSPB1, PDXK, MAP4K5, ILK, KHSRP, CTSA, GSK3A, DEK, PRKAB1, ALDH1B1, WEE1, C2CD5, MAP3K20, EIF3E, PSMD3, MYH9, IKBKE, AHCYL1, PDE5A, MARK3, PRKG1, P4HB, ATP6V1A, PIP4K2C, GTF2F2, MAP3K1, DMPK, CSNK1G3, MAPK1, PSMC5, JAK1, PKMYT1, BRD3, EPHB2, SEC23A, TJP1, RPS6KA1, ENO1, GBE1, BRD4, GCN1, PTGR3, DYNC1H1, PDGFRA, SKIC8, SLC25A3, PIP4K2B, TIAL1, RPS3, CAMKK2, YWHAE, FN3KRP, PAK4, PIK3R2, MARK4, AP2A1, RRBP1, LMNA, NLK, CSNK2A2, ATP5ME, WASHC4, EPHA4, ATP5F1C, GPT2, STT3A, COPB1, ACTB, CAPN2, STK3, LPCAT1, AP2B1, FN3K, EPRS1, STK16, HSD17B4, TBK1, CCNK, UPP1, SNX24, CAMK2A, PRKAG2, CDC42BPB, CALM1, ULK3, EEF1A1, EPHA2, MAP3K2, IRAK4, ASPH, CAND1, ACVR1, GLA, BMPR2, MAPK8, CSNK1D, SEC24C, EIF2AK4, ACTN4, EPHB4, HADHB, PIK3R1, MAP3K6, RPN1, PPIB, PRKD2, TP53I3, SLC25A6, PHB2, PRKDC, EIF3M, MAP2K1, PRKAA2, CAMK2G, MAPK14, CDK16, PRKCA, SETD1A, TEC, CLIP1, BRD2, TEK, HBB, PRKD1, TNK2, PFKP, CTTN, RARS1, GSTP1, KANK2, PRDX2, LCK, ABL1, EIF3G, P3H2, DCTPP1, LGALS3BP, EPHB3, CALCOCO2, EIF3D, FUS, EIF3F, SLK, CCNT1, PRKAA1, AZI2, RUVBL1, SERPINH1, COPG1, TKT, CDK9, TAOK2, MAP2K5, MAPK9, SQOR, CTNNB1, YES1, STK10, AHNAK, ANXA2, ABL2, YWHAG, DCK, PFKL, TESK1, RPS6KA4, EPHA5, TGFBR1, FER, P3H1, FGFR1, STK4, ALDH2, LIMK1, ALDOA, CILK1, TUBB6, AP3S1, CKAP4, EIF3C, SRC, PRKAG1, MAP4, PFN1, JUP, MAP1A, PGM3, CDK17, KPNB1, AGL, ATP2A2, RPS14, GAPVD1, PELO, PYGL, DDX3Y, GSK3B, SEC22B, MAP3K3, LDHA, DDX3X, CSNK2A1, MAP2K4, ACTC1, EPB41L2, PKN2, EEF2, TAOK1, DYRK1A, HNRNPM, TXN, SEC61A1, ITCH, CDC42BPA, RPS6KA3, EIF3B
Column: cb300326z_si_002.xls-Table_S7-Unnamed_1
Caption: cb300326z_si_002.xls

Paper: PMC3621575
